Paper: PMC8522631
Source: Rummagene, which extracts columns of genes from supplementary tables. Genes are given as human symbols even where the study used another organism, and not in the table's order.

Column: ddab147.nxml--Locus_overlapping_nearest
Caption: of variants with small effect sizes, equivalent to a change in MCV of 0.057% (**Table 2**)  Summary of genome-wide significant SNPs following distance-based clumpingHBS1LHFETMPRSS6CCND3RP11-12A2.3LRRC16AAC006552.1VN1R12PODF3BC6orf183XXbac-BPG34I8.3NPRL3RCL1RBM38ZNF165TFR2PLS1IKZF1KLF1LINC00533BTN1A1TFRCC18orf25GPR53PTHRBCTD-2540B15.12DPP8AC007381.2HK1UBQLN1P1UNC119BRP11-67C2.2FBXO7CCND2-AS1TRIM58TMEM72-AS1RP11-553K8.2GMPRSPECC1FAM65BXPO7TERTABOKLF16FIG4TAL1AP000304.12RP1-155D22.2TMCC2SPTA1AC011747.6MIR1303TMC6RP11-63B13.1BTG2HLA-BCSRP3RPS6KB2SLC7A5TAF6NCOA4SLC25A37ANP32BRP11-968A15.8ELMSAN1H2AFVACOXLPVT1ZBTB38PLCL2RP11-712B9.2CCDC26SKIV2LRP11-129J12.2RP11-134N8.2MEGF11SP1TEX9RP11-673E1.4ZNF217VPS9D1PRIM1MIR4309CC2D2AMYH9C11orf65RP11-16L9.4PRDM16FOXO1MACF1CPEB4RP1-190J20.2ZKSCAN5QARSTRIM33LDB1Y_RNAGLRX5GNG12CPS1RP11-503E24.3HSPE1P1NRBF2CDK6CLCN6NT5C2RP11-779O18.3BRD3FADS2AGAP1LSM4OBFC1BSNLINC01137SPIDROTUD4ZMAT3C20orf27ZBTB16RFC1SLCO1B1DNAJC13PPCDCSNX13AC113134.1RP11-18O11.2AC092573.2BACH2RNU4-35PZNF259AKAP7MED13LONP1FBRSL1RMND5ASLC31A2snoU13SLC26A8LPAR5RP11-15B24.5LY75RP11-271K21.11STK17BRP11-557H15.4TRRAPARL17BTP53FAM132BLINC01122MIR3668NUDT3SUFUSMOC1CDH1AP1M2RP11-702B10.2TBL1XR1TRAF3IP3RP11-486A14.2STAT3RP11-230B22.1FOXK2FOCADGIN1ATP11AA4GALTDAPK2FAM76BZNF767IRF2BP2ABCC5RP11-154D17.1RIF1CD81-AS1AL022341.1PCNPP2SWAP70RP11-468N14.13CUL1DDX39ATAF5LHHIP-AS1FAM167ASLC4A2ZNF638PPARGRP11-303E16.3HECTD4DDOSMAD7GPR37RP11-734C14.2RP11-306G20.1LBRLRRC34PARD6ARNU6-11PIREB2PAK2CTD-2034I4.1AC068196.1RNA5SP56HNRNPABUBL7-AS1PICALMAKAP13PLD1PHGDHGPIHBP1
Genes (146): DAPK2 ERFE GPR37 FAM167A LPAR5 NT5C2 SLC7A5 STN1 PLS1 HECTD4 LRRC34 PRDM16 CC2D2A KLF16 AGAP1 IREB2 ACOXL HLA-B SWAP70 TRIM58 SLC4A2 TFR2 GMPR THRB ARK2N DNAJC13 MEGF11 AKAP7 RIF1 ADISSP PHGDH PARD6A TMPRSS6 ARL17B NPRL3 FOXK2 HFE CUL1 AKAP13 NUDT3 IRF2BP2 LONP1 AP1M2 MYH9 ZMAT3 KLF1 RBM38 BACH2 ZNF165 TRAF3IP3 NCOA4 CDK6 PLD1 ZNF638 ZPR1 FOCAD STK17B PLCL2 MED13 LBR FAM76B ABCC5 H2AZ2 LSM4 TFRC HK1 FOXO1 CARMIL1 PPARG SUFU TMCC2 A4GALT TP53 ZKSCAN5 STAT3 MACF1 OTUD4 ANP32B SPECC1 HBS1L CIMAP1B BTG2 RCL1 TEX9 TAF5L NRBF2 XPO7 FIG4 SMAD7 LDB1 BRD3 ABO PAK2 C11orf65 PPCDC BTN1A1 FADS2 RFC1 RMND5A ZBTB16 CCND3 ZNF217 FBXO7 BSN ATP11A SLC26A8 SP1 LY75 SNX13 RPS6KB2 TRRAP MIDEAS ZBTB38 PICALM CSRP3 SKIC2 TBL1XR1 SLC31A2 DDO CPS1 TRIM33 DPP8 FBRSL1 CPEB4 PRIM1 RIPOR2 GNG12 SPTA1 SLC25A37 IKZF1 SPIDR GLRX5 TERT GIN1 HNRNPAB TAF6 TAL1 DDX39A CLCN6 TMC6 UNC119B GPIHBP1 SLCO1B1 CDH1 SMOC1 VPS9D1
